Paper: PMC10363146 (part 14 of 27)
Source: Rummagene, which extracts columns of genes from supplementary tables. Genes are given as human symbols even where the study used another organism, and not in the table's order.

Column: 41598_2023_38681_MOESM1_ESM.pdf-414-XIST
Caption: statistically significant increase of Myc in normal compared to tumour tissue (Supplementary file, Fig. **S1**)  Supplementary Information
Genes (25): CDKN2AIP CIZ1 CREG1 DNAJB14 ERMP1 FAM114A1 FGF10 IDH1 KCTD5 MINDY1 MRPL49 NRG4 NTSR2 OTOP3 PAK2 PARP14 PARP15 PGM2L1 RAPGEF5 RGMB RNF11 TXNRD1 UGT1A4 ZIC2 ZNF263

Column: 41598_2023_38681_MOESM1_ESM.pdf-414-GBP2
Caption: statistically significant increase of Myc in normal compared to tumour tissue (Supplementary file, Fig. **S1**)  Supplementary Information
Genes (24): ABCA12 ACAN ACSL4 ATP1B1 CAP1 CCNF CPOX DMRT1 DNAJC3 DNM2 GABRA1 IGFBPL1 IPO11 IRS2 NGRN PCGF5 PDK4 PIWIL3 PTAFR SLITRK2 SQLE STYK1 TMEM63C VIRMA

Column: 41598_2023_38681_MOESM1_ESM.pdf-414-CEPT1
Caption: statistically significant increase of Myc in normal compared to tumour tissue (Supplementary file, Fig. **S1**)  Supplementary Information
Genes (24): ABHD17B ARHGEF12 CD44 CDH18 CNOT12 EPAS1 FAM241A GAST GPSM2 H2BC26 ITGB1 LRIF1 MAST2 MBOAT7 MRPL13 MRPS6 P4HA2 RNF182 SLIT2 STMN4 TJP2 UBAP1 ZBTB21 ZDHHC20

Column: 41598_2023_38681_MOESM1_ESM.pdf-414-SUSD4
Caption: statistically significant increase of Myc in normal compared to tumour tissue (Supplementary file, Fig. **S1**)  Supplementary Information
Genes (25): AADAC AEN ATE1 BIRC6 C3orf49 CIB1 DPY19L1 GJC1 GLB1 GPR6 ITGB6 JAKMIP3 JMJD6 MC2R OTOP2 PDPK1 PODXL2 PSMD1 RNF4 RRP1B SLC35A2 TBC1D2 TMPRSS7 UCP2 WNK1

Column: 41598_2023_38681_MOESM1_ESM.pdf-414-TSC22D2
Caption: statistically significant increase of Myc in normal compared to tumour tissue (Supplementary file, Fig. **S1**)  Supplementary Information
Genes (24): ARHGAP36 CDH7 CREM FECH FNDC3B GNL3L GRXCR1 KIAA1217 MCTP1 MGAT4B MRAP MYBL1 PCDH19 PDZD8 PRAMEF2 PRKX RASA2 SHISA9 STAT3 SUCNR1 TAF13 TP53BP1 TRIM36 UBE2O

Column: 41598_2023_38681_MOESM1_ESM.pdf-414-SLCO2A1
Caption: statistically significant increase of Myc in normal compared to tumour tissue (Supplementary file, Fig. **S1**)  Supplementary Information
Genes (25): ARL6IP1 ASPH BAG3 CASTOR2 CHRNB3 DCUN1D1 DEPDC1B DSTN FAM120A GALNT13 GOLGA7B GSTA3 GTF3C4 IL13 ILRUN MDM2 MSGN1 MYO1B NEDD4 ODAM PSG6 QSOX1 SUCO ZNF500 ZNF827

Column: 41598_2023_38681_MOESM1_ESM.pdf-414-ST3GAL1
Caption: statistically significant increase of Myc in normal compared to tumour tissue (Supplementary file, Fig. **S1**)  Supplementary Information
Genes (23): AVPI1 CDYL2 CLCN3 CLVS2 CSRP2 DOC2B EFR3A EHD4 ETV3L EXD1 ITSN2 MAPK6 MGAT5B NAV1 NPVF NTMT1 NUP210 PKM PLPP5 SAMD8 SLCO4A1 TPP1 YPEL5

Column: 41598_2023_38681_MOESM1_ESM.pdf-414-NLGN4X
Caption: statistically significant increase of Myc in normal compared to tumour tissue (Supplementary file, Fig. **S1**)  Supplementary Information
Genes (25): AMHR2 CERCAM CTBP2 CYP11B2 DAZAP2 EI24 FLT1 IL10RB MROH2B NCS1 NLRP10 OR10Q1 PINK1 PRSS23 SCNN1G SFMBT2 SSTR4 STAR SV2C TTC7B UGP2 VBP1 WWC3 YWHAZ ZCCHC2

Column: 41598_2023_38681_MOESM1_ESM.pdf-414-HEY1
Caption: statistically significant increase of Myc in normal compared to tumour tissue (Supplementary file, Fig. **S1**)  Supplementary Information
Genes (25): AK5 CASTOR2 CYP11B1 DDX60 DYTN ELAPOR1 FBXL16 FLNA HCN4 HSD3B2 IL36A MFSD6 NME6 NR5A1 OR1J4 POLR3E RAB1A ROR1 SCNN1B SLC26A7 SMAD3 SNRNP40 TMX4 UBQLN2 ZDHHC22

Column: 41598_2023_38681_MOESM1_ESM.pdf-415-FAM107B
Caption: statistically significant increase of Myc in normal compared to tumour tissue (Supplementary file, Fig. **S1**)  Supplementary Information
Genes (25): C1orf226 CA7 CALB1 COPS4 CUTC DERL1 DIRAS2 ECE1 GHITM GNB1 HIF1AN HMBOX1 ITPRID2 KDR NADK NBPF10 NT5C2 PLEC PPP1R12A SARAF STRN TLE6 TMEM109 TMEM263 TNKS2

Column: 41598_2023_38681_MOESM1_ESM.pdf-415-CD93
Caption: statistically significant increase of Myc in normal compared to tumour tissue (Supplementary file, Fig. **S1**)  Supplementary Information
Genes (26): ACTR2 ADCYAP1R1 APOOL CHMP2B FAM168A GNA11 GNL3 INA ISG20L2 LDOC1 MAD2L1 MAPRE3 NDC1 NOTCH2 NR1D1 PGAP6 QPCTL RAB38 SLC49A4 STBD1 TMED7-TICAM2 TMPRSS11A TMTC1 TNFRSF11B YTHDF3 ZNF623

Column: 41598_2023_38681_MOESM1_ESM.pdf-415-C9orf140
Caption: statistically significant increase of Myc in normal compared to tumour tissue (Supplementary file, Fig. **S1**)  Supplementary Information
Genes (25): ABHD2 BAALC CEACAM19 CFAP47 CMSS1 CSNK2A1 DKC1 DPP3 FASN GPR87 H2AC25 ILDR2 LHX1 MACF1 MED14 PCTP PIR PITRM1 RNF128 SHANK2 TAF2 TMEM47 VWC2 ZFP64 ZNF616

Column: 41598_2023_38681_MOESM1_ESM.pdf-415-CLDND1
Caption: statistically significant increase of Myc in normal compared to tumour tissue (Supplementary file, Fig. **S1**)  Supplementary Information
Genes (25): ALG1 ASPHD2 ATP2B1 EPB42 H2BC11 HID1 HOXB8 HUWE1 IMPA1 KIAA1958 LAMB3 LNPEP LRP3 MBP MPZL3 NKX3-2 PRIMA1 RNF10 TIPE1 TSLIG3B TSPAN14 YBX3 ZC3HAV1 ZFX ZNF813

Column: 41598_2023_38681_MOESM1_ESM.pdf-415-CHRM4
Caption: statistically significant increase of Myc in normal compared to tumour tissue (Supplementary file, Fig. **S1**)  Supplementary Information
Genes (25): AAK1 ALG11 C17orf67 CCT3 CHST2 CLIC2 COA7 GMEB1 GPBAR1 GPD2 HAPLN1 MED12L PCDHGA12 PEF1 PEG10 PGD PTPN13 RXFP1 SERINC5 SIK1 TSPAN15 USO1 USP8 WDR1 ZNF689

Column: 41598_2023_38681_MOESM1_ESM.pdf-415-PDE5A
Caption: statistically significant increase of Myc in normal compared to tumour tissue (Supplementary file, Fig. **S1**)  Supplementary Information
Genes (24): AFAP1L2 APP ARHGAP21 B4GALT6 CAMK1G CRLF1 GCOM1 GHRHR GPKOW H2BC12 IL1RAP KIAA0319 KLHDC10 MYOF PLA2G5 PPP1CB PTBP3 SH3YL1 SLC5A7 SYT14 TEX9 TMC7 USP14 ZMAT3

Column: 41598_2023_38681_MOESM1_ESM.pdf-415-CELSR2
Caption: statistically significant increase of Myc in normal compared to tumour tissue (Supplementary file, Fig. **S1**)  Supplementary Information
Genes (24): AADACL4 ANO6 BEX5 CHMP1B CYRIB FOXO4 GAB2 GOLGA4 GRAMD2B MESD MMP13 MRPL33 PSMD8 PTCD2 RABGAP1L RCVRN RNF168 ROCK1 SPRY1 TFAP2A UBIAD1 USP38 WNK3 ZNF774

Column: 41598_2023_38681_MOESM1_ESM.pdf-415-CT62
Caption: statistically significant increase of Myc in normal compared to tumour tissue (Supplementary file, Fig. **S1**)  Supplementary Information
Genes (25): ADGRF5 C11orf86 C3orf38 CD276 CHST8 CXorf38 ETV3 GBF1 GNAI3 GPNMB GRPEL1 LIN54 MMGT1 NPTXR OSMR PI4K2B PUS7L RC3H2 SEMA4F SESN1 SULT2A1 TUSC3 TXNDC11 ZNF473 ZNHIT6

Column: 41598_2023_38681_MOESM1_ESM.pdf-415-HYAL3
Caption: statistically significant increase of Myc in normal compared to tumour tissue (Supplementary file, Fig. **S1**)  Supplementary Information
Genes (26): ACER3 ANXA4 B4GALT3 CIP2A CPEB1 CTBS DLK1 GMNN HSPH1 KCNK1 LHFPL1 ME2 PDIA5 PGAM4 RBM15 ROBO1 SLC25A52 SLC48A1 SON SYCP2 TFE3 TH TLE1 TMEM68 TPRG1L UBXN2A

Column: 41598_2023_38681_MOESM1_ESM.pdf-415-ARL4D
Caption: statistically significant increase of Myc in normal compared to tumour tissue (Supplementary file, Fig. **S1**)  Supplementary Information
Genes (25): ATAD2 BLTP2 CKS1B EBF1 ECE2 FBXW11 GABRE GNPTAB HPCAL1 HYOU1 ICMT KPNA7 NPTN PACC1 PCDHA13 PELO PIANP PLXND1 PSME4 RAB18 SLC35F6 TBC1D8B TTBK2 YIPF6 ZNF488

Column: 41598_2023_38681_MOESM1_ESM.pdf-416-FAM84A
Caption: statistically significant increase of Myc in normal compared to tumour tissue (Supplementary file, Fig. **S1**)  Supplementary Information
Genes (24): C8orf76 COPG1 CPA4 EGLN3 EOGT F2RL1 FICD FKBP14 GDPGP1 H2AC11 H4C14 KCMF1 LRRC31 LRRTM2 MAPK3 MTFR1 OR2B6 POGLUT3 PWP2 RXFP2 SLC9A7 TMEM164 TRIM5 VPS13C

Column: 41598_2023_38681_MOESM1_ESM.pdf-416-C15orf50
Caption: statistically significant increase of Myc in normal compared to tumour tissue (Supplementary file, Fig. **S1**)  Supplementary Information
Genes (26): A2M ABCC1 BOD1L1 C19orf38 CLPX CLRN1 DYNLT3 EVI5 FUCA1 GPBP1 GRIA1 GTF2E1 KBTBD4 KDM3A MAB21L2 NCOA2 PCMT1 PDE10A PPP1R14C SGMS1 STC2 UNC13A WDR44 ZC3H7A ZIC5 ZNF705A

Column: 41598_2023_38681_MOESM1_ESM.pdf-416-PAPSS2
Caption: statistically significant increase of Myc in normal compared to tumour tissue (Supplementary file, Fig. **S1**)  Supplementary Information
Genes (25): ALKBH8 ATP2A2 ATP2C1 CDH5 CELF1 DIPK2B EIF4E ENOPH1 GALNT15 GFI1B GRINA H3C13 HELB MCM4 NPAS1 PHOX2A POLE4 PPP1R2B REST RPRML SCN3B SH3RF1 SNAI2 SNX12 SP100

Column: 41598_2023_38681_MOESM1_ESM.pdf-416-PRKAR2A
Caption: statistically significant increase of Myc in normal compared to tumour tissue (Supplementary file, Fig. **S1**)  Supplementary Information
Genes (25): AOC2 ARMC7 ATG16L1 CDS2 CHMP7 DIPK1A DNAJC6 HNRNPH2 HOXB9 ITGA5 KIAA0513 LARP4B MANSC1 NHSL1 PGBD5 PLVAP REPS2 SP2 SRPX2 TFDP2 TMEM59 TMEM87B UBR1 WNK1 ZNFX1

Column: 41598_2023_38681_MOESM1_ESM.pdf-416-RAB5C
Caption: statistically significant increase of Myc in normal compared to tumour tissue (Supplementary file, Fig. **S1**)  Supplementary Information
Genes (25): ABCC5 ABL2 AFF2 ARPC2 ASAH1 CEP68 CHMP5 ENY2 GCSAM GNAO1 HBG1 LRPAP1 MAMSTR NOMO1 PCNP PSG5 PTPRM RHPN2 SIAH2 SLC20A2 SLC30A3 SLC39A7 SPECC1 UBE2D3 VANGL1

Column: 41598_2023_38681_MOESM1_ESM.pdf-416-MAP3K2
Caption: statistically significant increase of Myc in normal compared to tumour tissue (Supplementary file, Fig. **S1**)  Supplementary Information
Genes (25): ADAR ANO2 ARMCX3 BRWD3 C2CD4C CDC42BPA CMTM4 CYP2U1 DCLK3 DNAJB1 ELK3 GABPB2 HSPA8 JKAMP KDM5C MCM2 MKNK2 NPEPPS RAET1G REEP2 RFK SACK1B SEC16A SLC52A2 TLCD3A

Column: 41598_2023_38681_MOESM1_ESM.pdf-416-GNG12
Caption: statistically significant increase of Myc in normal compared to tumour tissue (Supplementary file, Fig. **S1**)  Supplementary Information
Genes (24): AKIRIN1 AMBN ANXA2 ARPP19 BPNT2 CLSPN CMIP FZD7 GUCY1A2 HDGFL3 KLF14 KLHL27 MAP6D1 MFHAS1 PHLDA1 PKIA PSMA1 RTF1 SEC22B STIMATE STK40 XKR4 ZCRB1 ZHX1

Column: 41598_2023_38681_MOESM1_ESM.pdf-416-SASH1
Caption: statistically significant increase of Myc in normal compared to tumour tissue (Supplementary file, Fig. **S1**)  Supplementary Information
Genes (24): ATF3 ATP11A BPNT1 BRCC3 CRIPT CTR9 DEDD2 GAPVD1 GARIN4 GPR107 HNRNPK IDS KITLG LGMN LLPH NOTCH4 PPP3CC PRAMEF1 PXDNL SLC35E1 TMED2 TMLHE TPD52 ZNF430

Column: 41598_2023_38681_MOESM1_ESM.pdf-416-EBF2
Caption: statistically significant increase of Myc in normal compared to tumour tissue (Supplementary file, Fig. **S1**)  Supplementary Information
Genes (25): ARFGEF2 ATG9A ATP1B2 CCPG1 DMRTA1 DNAJC5B ELF4 FRK GLUD2 GUCY2F HIPK3 HSPA1B IQCB1 KCNC4 LAMA2 LIPG LXN NBEA POLR3K PSMD14 SH3GLB1 SLC29A2 TBC1D20 WDR45B ZNF106

Column: 41598_2023_38681_MOESM1_ESM.pdf-416-RIF1
Caption: statistically significant increase of Myc in normal compared to tumour tissue (Supplementary file, Fig. **S1**)  Supplementary Information
Genes (25): ADAMTS5 CLPTM1 CRACD CTDSPL2 DOCK6 GPATCH11 H2AC18 KCTD9 KRT16 LYN MAP1LC3B2 OR1Q1 PIK3CA PITPNM1 PRKDC PSMA7 RCN1 RNF111 RRM2 SEC62 SKIL STXBP5 THRB TM9SF4 WDR3

Column: 41598_2023_38681_MOESM1_ESM.pdf-417-PHTF1
Caption: statistically significant increase of Myc in normal compared to tumour tissue (Supplementary file, Fig. **S1**)  Supplementary Information
Genes (24): BLVRB CBFA2T3 DBI EXOSC2 GSTM3 HAUS2 HMCES HMCN1 IER5 KCTD21 LNPK LPCAT2 MDGA2 MPP1 MSI2 NUSAP1 OIP5 PRICKLE3 PRPS2 RHAG SNX2 TNFSF9 WDR26 WIPF2

Column: 41598_2023_38681_MOESM1_ESM.pdf-417-RELA
Caption: statistically significant increase of Myc in normal compared to tumour tissue (Supplementary file, Fig. **S1**)  Supplementary Information
Genes (25): AMBRA1 CDYL CEMIP DCAF8L2 DMPK EMC2 FSD1 GOLIM4 HMG20A KCNIP1 KNL1 MGAT4A NUP155 PDE1C PEA15 PIP4K2A PRDX6 SPESP1 STARD13 STX12 TGM5 TULP1 UBR3 USP39 WBP2

Column: 41598_2023_38681_MOESM1_ESM.pdf-417-TCTN3
Caption: statistically significant increase of Myc in normal compared to tumour tissue (Supplementary file, Fig. **S1**)  Supplementary Information
Genes (25): AHSA1 ATP11C ATRN CD34 CLCC1 CNGA1 CNTNAP2 DUSP14 EDA HOXC13 IFIH1 KICS2 KLHL20 MAD2L2 MRPS14 NUDT21 OLFM3 OLIG2 PLPP3 RADX RTN4RL1 SELENOI SERTAD1 SLC66A3 UHMK1

Column: 41598_2023_38681_MOESM1_ESM.pdf-417-ING2
Caption: statistically significant increase of Myc in normal compared to tumour tissue (Supplementary file, Fig. **S1**)  Supplementary Information
Genes (25): ACBD5 ADAM11 CBX1 CCR10 CNIH1 COL18A1 COL5A3 DUSP4 FAAP24 FBXO2 GALNT12 GPR180 ITGA8 LIPA MACF1 MAP3K5 MAPRE1 NEFL NRCAM RAB29 REG4 RNF152 RSPO3 SKA2 TAF5L

Column: 41598_2023_38681_MOESM1_ESM.pdf-417-TMEM39A
Caption: statistically significant increase of Myc in normal compared to tumour tissue (Supplementary file, Fig. **S1**)  Supplementary Information
Genes (25): ADGRE2 ADGRF1 ARHGAP17 CAPN6 CCDC43 CCDC80 CORO1C DGAT2 DTX4 DUSP7 GCSAML GNAT2 GPRC5C HELLS LEO1 LONP2 NCALD NUDT4 POU3F3 RBM8A RHBDD1 SLC71A1 TAB3 TLX1 ZPR1

Column: 41598_2023_38681_MOESM1_ESM.pdf-417-KIF4A
Caption: statistically significant increase of Myc in normal compared to tumour tissue (Supplementary file, Fig. **S1**)  Supplementary Information
Genes (24): BMAL1 CSNK1A1 DACH1 ENTPD4 EPHX1 GANAB H2AC21 H2AC6 LILRB5 NHSL3 NR6A1 OR10A3 OR13J1 PPME1 RNASE10 SLC12A2 STS STX5 TAS1R2 TBL1X TIMP2 TLCD3B TWSG1 VPS26C

Column: 41598_2023_38681_MOESM1_ESM.pdf-417-RND3
Caption: statistically significant increase of Myc in normal compared to tumour tissue (Supplementary file, Fig. **S1**)  Supplementary Information
Genes (24): ARHGAP11A BCL2L11 BHLHE40 DHFR EARS2 FBXO8 GCNT1 GSDMA HSPA13 KCNK3 LRP1 NOP10 OR1G1 PBK PDIA6 POMK PSG7 RDX RHOD RNASE7 SLC18A2 SMARCD2 TPSD1 TSEN34

Column: 41598_2023_38681_MOESM1_ESM.pdf-417-INVS
Caption: statistically significant increase of Myc in normal compared to tumour tissue (Supplementary file, Fig. **S1**)  Supplementary Information
Genes (25): ADAM15 ADAM7 AKIP1 ATP8B1 CD46 CYFIP1 EFCAB14 GOLT1B H3C10 INTS14 KDELR1 MAL2 NEO1 PIGN PPP3CA PRKAG2 RFX3 SH3BP2 SSTR5 SULT1A1 TRIM40 TTC39B UBE2R2 VCPIP1 ZNF37A

Column: 41598_2023_38681_MOESM1_ESM.pdf-417-SLC36A1
Caption: statistically significant increase of Myc in normal compared to tumour tissue (Supplementary file, Fig. **S1**)  Supplementary Information
Genes (25): AK2 ATRNL1 AVL9 CD177 CD209 CDR2L DCAF12 GADD45A HADHB KLHL40 PAPOLG PIK3C2B PNRC2 PPP2R2B PRDM5 PREPL PRKCI PRR32 PTPN9 RAB32 SDE2 SIGLEC6 SPRING1 TEX15 ZNF664

Column: 41598_2023_38681_MOESM1_ESM.pdf-417-SLC35A3
Caption: statistically significant increase of Myc in normal compared to tumour tissue (Supplementary file, Fig. **S1**)  Supplementary Information
Genes (26): AP3D1 BAZ2A CEP97 COL8A1 DLL4 FBLN2 GSN LIMA1 LRP11 LURAP1L OVCH2 PCSK6 RASSF9 RBMS1 RLBP1 RNF39 SACK1G SETD7 SPTSSA STAMBPL1 STAU1 THSD4 TMEM108 TRAPPC11 TSPAN17 ZFAND6

Column: 41598_2023_38681_MOESM1_ESM.pdf-418-SSR3
Caption: statistically significant increase of Myc in normal compared to tumour tissue (Supplementary file, Fig. **S1**)  Supplementary Information
Genes (25): ACSL1 ARHGEF5 BTBD3 COQ2 CXXC5 DOLK EPHB1 FHL5 GGCX IRGC ISCA1 KAT7 KCTD20 KLHL15 LARP6 PJA1 PRR15 RAD54L2 RCE1 RFX7 SERPINB8 SMC2 TMEM65 TNFAIP1 ZNF845

Column: 41598_2023_38681_MOESM1_ESM.pdf-418-SCUBE3
Caption: statistically significant increase of Myc in normal compared to tumour tissue (Supplementary file, Fig. **S1**)  Supplementary Information
Genes (23): ANTXR1 BUB1B CDC37L1 CDC42 CTDSPL FAM53C HYAL4 KCNS2 MED30 NF1 NOVA2 NRAS PID1 POFUT3 PTGER2 RCN2 SERBP1 SFT2D2 SPTLC2 TMEM127 TNKS TP53BP2 WASF3

Column: 41598_2023_38681_MOESM1_ESM.pdf-418-C18orf26
Caption: statistically significant increase of Myc in normal compared to tumour tissue (Supplementary file, Fig. **S1**)  Supplementary Information
Genes (25): AACS BACH1 C1orf21 CCDC136 CEACAM1 CTSD HEATR5B IFNAR1 LAMC1 MGST1 MSH2 PHF8 PLXNA1 RAI1 RITA1 RNF144B RNF7 RUMY1 S1PR1 SEC14L4 SEMA4C SIGLEC1 URB2 ZBTB2 ZNF687

Column: 41598_2023_38681_MOESM1_ESM.pdf-418-MRFAP1
Caption: statistically significant increase of Myc in normal compared to tumour tissue (Supplementary file, Fig. **S1**)  Supplementary Information
Genes (25): ADAM10 ALAS1 ATP4A BMI1 CCNY CHSY3 CPSF4L CYP51A1 H3-5 HMGA1 HOXB2 IDH2 IMMT LASP1 NEUROG3 OXSR1 PPT1 RNGTT SESN2 SLC9C2 SPINT2 SPOCK1 TSPAN9 WASF2 WBP11

Column: 41598_2023_38681_MOESM1_ESM.pdf-418-TOR1AIP2
Caption: statistically significant increase of Myc in normal compared to tumour tissue (Supplementary file, Fig. **S1**)  Supplementary Information
Genes (26): B3GNT5 B4GALNT4 BSDC1 CHAF1B DAAM2 FCF1 FYTTD1 GABRD GPR179 KMT2A LCE1E LEPR MED21 NR0B2 PLCD4 POLR2B PRDX1 PSAT1 RNF187 STX6 TEX12 TOB1 TP53I11 TTC9 USP36 VCP

Column: 41598_2023_38681_MOESM1_ESM.pdf-418-RTN2
Caption: statistically significant increase of Myc in normal compared to tumour tissue (Supplementary file, Fig. **S1**)  Supplementary Information
Genes (26): AXIN1 BLTP3B C1QL1 CSNK1G1 ETHE1 FCN3 FURIN HNRNPU LAMC2 LTBP3 LYSMD2 MYO5C PARP8 POC1A RASGRF2 RNF20 SEC63 SNX3 TANC1 THEM6 TMEM132A TMEM72 UGT1A5 UTP15 YIPF5 ZC2HC1A

Column: 41598_2023_38681_MOESM1_ESM.pdf-418-KIAA1161
Caption: statistically significant increase of Myc in normal compared to tumour tissue (Supplementary file, Fig. **S1**)  Supplementary Information
Genes (23): ATP9A CACNA2D1 CACYBP CCDC93 CD274 CD55 CHCHD6 CNOT1 F2R FUT5 GPR137B HMGCR HNRNPC KIF11 MLLT3 MYH15 NHLRC2 SEC14L1 SLC6A6 SPNS2 TESK2 TMEM62 UBE2I

Column: 41598_2023_38681_MOESM1_ESM.pdf-418-STEAP3
Caption: statistically significant increase of Myc in normal compared to tumour tissue (Supplementary file, Fig. **S1**)  Supplementary Information
Genes (25): ADAMTS4 ATP6V0E1 BST2 BZW2 CES5A ENDOD1 FOXO1 FRG2B GRK5 HADHA LAMP1 MAN1A1 MAP2 MOV10 MPZL2 MYCBP2 PLEKHM1 PLXNA3 PTGER3 SEC31A SRP68 STT3A TENT5A TMEM268 UGGT1

Column: 41598_2023_38681_MOESM1_ESM.pdf-418-DSEL
Caption: statistically significant increase of Myc in normal compared to tumour tissue (Supplementary file, Fig. **S1**)  Supplementary Information
Genes (24): ADK ANGPT2 COX7A2L DHRS7 EGLN1 ERCC4 ERCC6L2 FOXR1 GPR160 GRIK3 GRIN2C GRM1 HBD MAP7D1 NCAPD2 PLBD2 SHROOM2 SPAST STK32C TAB2 TTF2 UBE2Z UGDH ZNF576

Column: 41598_2023_38681_MOESM1_ESM.pdf-418-ATG2A
Caption: statistically significant increase of Myc in normal compared to tumour tissue (Supplementary file, Fig. **S1**)  Supplementary Information
Genes (25): ABCG2 ACBD3 ACKR3 CBR3 DIO3 DYSF EGFR ELOA FAM25A GNB4 GNG4 GOLPH3L MANF PATJ PRXL2C RACGAP1 RIOX2 RIPK2 SDC2 SLURP1 SRMS TKT TTYH2 UBXN7 ZBTB7C

Column: 41598_2023_38681_MOESM1_ESM.pdf-419-GPATCH8
Caption: statistically significant increase of Myc in normal compared to tumour tissue (Supplementary file, Fig. **S1**)  Supplementary Information
Genes (25): ARID5B ARTN BMP6 CDH13 CNST COL6A6 GALNT7 GRHPR GTF3C1 HS2ST1 KLHL5 LURAP1 METTL13 MYRIP NUMBL PAPOLA PARP9 PIGB PLXDC2 PTPN4 RAB11FIP5 SH3KBP1 SLC16A3 SLK SPRY4

Column: 41598_2023_38681_MOESM1_ESM.pdf-419-MUCL1
Caption: statistically significant increase of Myc in normal compared to tumour tissue (Supplementary file, Fig. **S1**)  Supplementary Information
Genes (25): ATP6V1H BCKDK BLOC1S6 CSPG4 DLG5 E2F7 H2BC15 IFITM1 KCNH4 KRT15 LAMA5 LARGE1 LINGO2 LRCH3 NDE1 PDGFC RERE RPS27L SBSN SGO1 SIRPB1 SIRPD USP37 XRN1 ZNF367

Column: 41598_2023_38681_MOESM1_ESM.pdf-419-PLD5
Caption: statistically significant increase of Myc in normal compared to tumour tissue (Supplementary file, Fig. **S1**)  Supplementary Information
Genes (25): ABO ACAP2 ALDH9A1 ANXA9 ARAP2 BRD2 CDK2 CTDSP2 FOXA1 LAMB2 LRRC10 MAN1B1 MTOR NCBP1 NUDT11 PDXK PSMD3 PTPRF PTPRU SESN3 SLC17A3 SNAPC3 TNFRSF10B ZNF667 ZNF778

Column: 41598_2023_38681_MOESM1_ESM.pdf-419-SLC28A3
Caption: statistically significant increase of Myc in normal compared to tumour tissue (Supplementary file, Fig. **S1**)  Supplementary Information
Genes (26): AARS1 APMAP ATP10D DESI2 DHRS3 EPN3 ETV5 FANCD2 FBXO42 FBXO48 GPRIN1 HOXD4 KIZ KPNA4 MEIS1 MUC2 NDFIP1 NODAL OAZ2 PCNT PEX13 SLC71A2 SPIDR ST6GALNAC4 TINCR UBA1

Column: 41598_2023_38681_MOESM1_ESM.pdf-419-KCNH1
Caption: statistically significant increase of Myc in normal compared to tumour tissue (Supplementary file, Fig. **S1**)  Supplementary Information
Genes (26): CHAMP1 CLOCK CNN3 DNAJB4 EPHB2 INPP1 KCNC1 KIF20B LMO4 MAPK14 MFSD11 MOSPD2 NOMO3 P3H3 PCDH12 PDCL SATL1 SLC45A4 SMYD3 SPTLC1 STAU2 TAOK1 TMX1 TRMT10A UTP23 VN1R5

Column: 41598_2023_38681_MOESM1_ESM.pdf-419-STK3
Caption: statistically significant increase of Myc in normal compared to tumour tissue (Supplementary file, Fig. **S1**)  Supplementary Information
Genes (25): CDK1 COL14A1 COL15A1 DRAM2 FBXW2 GABRQ GCC1 GRID2 GSK3B KIF5C KLC1 LRBA LYVE1 MAP1B NAF1 NALF1 OPALIN RESF1 RFFL SCRIB SYNJ2 TGFBR2 THBS1 UNC45A VCF1

Column: 41598_2023_38681_MOESM1_ESM.pdf-419-RRAGA
Caption: statistically significant increase of Myc in normal compared to tumour tissue (Supplementary file, Fig. **S1**)  Supplementary Information
Genes (24): ANKRD31 ASAH2B BMPR2 CAPN14 CCSER2 FAM217B FBXO28 GLCE KCNC3 KCNN3 KCTD3 LYPLA1 MTUS1 NEK1 PHKB SMC1A SNRPN TAAR9 TOR1B TRIM2 USP24 VPS33A YWHAB ZNF174

Column: 41598_2023_38681_MOESM1_ESM.pdf-419-SOD3
Caption: statistically significant increase of Myc in normal compared to tumour tissue (Supplementary file, Fig. **S1**)  Supplementary Information
Genes (23): AOPEP AP4E1 APBB2 BAHD1 CYB5R5 DAG1 DERA DHDDS DPP8 GKN1 HASPIN IFI16 INCENP INSIG1 LGI4 METTL14 PRRC2B RAB5A RRN3 SDF4 SEC24A TMTC2 USP48

Column: 41598_2023_38681_MOESM1_ESM.pdf-419-TRIM63
Caption: statistically significant increase of Myc in normal compared to tumour tissue (Supplementary file, Fig. **S1**)  Supplementary Information
Genes (26): ANKRD17 B3GNT2 BLNK CHST3 ENDOU ESYT1 GPR88 INMT IQCF5 KLF7 LCORL LMNA LONP1 MC4R PLPP1 RRAS2 RSPRY1 SCRG1 SEL1L SRP54 TANGO6 THAP12 TMEM192 ZNF462 ZNF652 ZNF670

Column: 41598_2023_38681_MOESM1_ESM.pdf-419-LRRC52
Caption: statistically significant increase of Myc in normal compared to tumour tissue (Supplementary file, Fig. **S1**)  Supplementary Information
Genes (25): APOLD1 AZI2 BANK1 CENPI CEP85 COL4A5 CPB2 CREG2 DGKE HK2 KIAA0319L LYST MINDY2 NALF2 PIK3C3 RAB9B SEMA4G SLC7A14 SMS SNX7 STEAP4 TFDP1 TMCC1 TRAF6 WDR47

Column: 41598_2023_38681_MOESM1_ESM.pdf-420-KPNA2
Caption: statistically significant increase of Myc in normal compared to tumour tissue (Supplementary file, Fig. **S1**)  Supplementary Information
Genes (25): AGPAT3 ASXL2 BARD1 DCP1A EXOC5 EXOSC6 GJA4 GPC1 HIGD1A IGSF9B LMBR1 MERTK NBEAL1 NBPF3 NPAT POC1B PPL PPP4R3B RNF169 SAMD9 SPEN UBE2E1 VPS13B VRK2 ZDHHC2

Column: 41598_2023_38681_MOESM1_ESM.pdf-420-PTPRG
Caption: statistically significant increase of Myc in normal compared to tumour tissue (Supplementary file, Fig. **S1**)  Supplementary Information
Genes (25): AOC3 ASPNAT CAST CFAP418 DNAJC22 ELOVL1 G3BP1 HS3ST4 KCNJ6 KIF13A LPCAT4 LRP8 LRRTM3 MAP4 MED13 NQO1 PIMREG PRPS1L1 RXRA TBC1D2B TMEM38B TMPPE TNK2 TRIO VEZF1

Column: 41598_2023_38681_MOESM1_ESM.pdf-420-HOMER2
Caption: statistically significant increase of Myc in normal compared to tumour tissue (Supplementary file, Fig. **S1**)  Supplementary Information
Genes (25): ABCA3 AFG2B AHRR CLN3 CTTNBP2NL EEIG2 EGFL7 ENTPD7 GALNT2 GBA1 GLS2 HERC2 HOXB5 KCNA2 LAMP2 P4HB PRCP PRDM10 PROCR PRSS8 SEC61A1 SLC3A2 SMG1 VDR XDH

Column: 41598_2023_38681_MOESM1_ESM.pdf-420-PKMYT1
Caption: statistically significant increase of Myc in normal compared to tumour tissue (Supplementary file, Fig. **S1**)  Supplementary Information
Genes (25): ADARB1 ARSK CCNB2 CRK CYP4Z1 DCDC1 EPS15L1 GALNTL6 GPATCH3 HSPA9 KLHL33 MTMR9 NIBAN2 PDLIM2 PEDS1 PIK3R4 PRDM4 RAPGEF4 RGS17 SCAPER SLC26A11 SNAPC5 SORT1 SRXN1 UBE2D2

Column: 41598_2023_38681_MOESM1_ESM.pdf-420-TAS2R50
Caption: statistically significant increase of Myc in normal compared to tumour tissue (Supplementary file, Fig. **S1**)  Supplementary Information
Genes (22): ADCY5 ASIC4 CCDC47 DDA1 DNAJC16 EN2 LCOR MFN2 MYH10 NAP1L2 OTUD7B PCDHGA7 PCDHGA9 PHACTR4 SAMD4A TRAPPC8 UGT1A3 UQCRC2 VPS4B WAPL WDR31 ZSCAN32

Column: 41598_2023_38681_MOESM1_ESM.pdf-420-BCL6B
Caption: statistically significant increase of Myc in normal compared to tumour tissue (Supplementary file, Fig. **S1**)  Supplementary Information
Genes (24): CAND1 CYRIA ELK4 GLP2R GPALPP1 GRSF1 GSTA1 HIPK2 HK1 HLTF LCE1B MAGEE1 MMRN2 MTAP MYNN OTUD4 PLP2 RAB3D RAD54B SYNM TFRC TRAPPC10 TRIM62 ULBP3

Column: 41598_2023_38681_MOESM1_ESM.pdf-420-POLR2D
Caption: statistically significant increase of Myc in normal compared to tumour tissue (Supplementary file, Fig. **S1**)  Supplementary Information
Genes (24): ABCA2 BABAM2 CADM2 CALB2 CBL CEP55 DCAF13 FRAS1 FRMD8 GNPDA2 KCNT1 LIMD1 LYG2 MS4A2 NME1-NME2 NOS3 OGFOD1 PCDH11X PPP2CB RNF133 SLC17A5 SLC39A11 SLX4IP STOX1

Column: 41598_2023_38681_MOESM1_ESM.pdf-420-IL2RA
Caption: statistically significant increase of Myc in normal compared to tumour tissue (Supplementary file, Fig. **S1**)  Supplementary Information
Genes (24): ANKRD34C ASB9 BRPF3 DNAJC25 DSE EXPH5 GPR4 IGF2BP3 IL1R2 KIF23 LIG3 MISP PDCD4 POLD3 SLC25A46 SLIT3 SMC4 SNIP1 SPTAN1 SQSTM1 TNFRSF10D TNPO3 TPX2 WDHD1

Column: 41598_2023_38681_MOESM1_ESM.pdf-420-PRKD3
Caption: statistically significant increase of Myc in normal compared to tumour tissue (Supplementary file, Fig. **S1**)  Supplementary Information
Genes (22): ACADSB ATXN7L3B CALU CDK8 EMC3 FAM222A HDIP1 LRRC17 MMRN1 OCRL PIAS2 PRKD2 RAPGEF1 RHOJ SCIN SHISA5 SLC25A40 SP140L SSH1 SUCLG2 SYCE2 TMOD2

Column: 41598_2023_38681_MOESM1_ESM.pdf-420-NUP62CL
Caption: statistically significant increase of Myc in normal compared to tumour tissue (Supplementary file, Fig. **S1**)  Supplementary Information
Genes (26): AGTPBP1 BAX BTBD1 CALR3 CMTM6 DHX8 DNMT3B EFNA5 FILIP1 GPBP1L1 KDSR MIB1 OSBPL3 PALM2AKAP2 PDE4DIP SOCS7 SYTL3 TIRAP TMEM273 TMEM64 TTLL4 TTLL7 UVRAG ZNF598 ZNF699 ZNF79

Column: 41598_2023_38681_MOESM1_ESM.pdf-421-MGC12982
Caption: statistically significant increase of Myc in normal compared to tumour tissue (Supplementary file, Fig. **S1**)  Supplementary Information
Genes (21): ALG3 C5orf52 CHSY1 CRTC3 ERLEC1 GPR12 IFIT2 ITCH KDM1A MAN2A2 OR1D4 OR5AR1 OR8J3 PCLAF POSTN RFC1 SNW1 SPMAP2 UBE2T VAPA ZNF518B

Column: 41598_2023_38681_MOESM1_ESM.pdf-421-FAM82B
Caption: statistically significant increase of Myc in normal compared to tumour tissue (Supplementary file, Fig. **S1**)  Supplementary Information
Genes (23): ADH5 ARRB1 CHPT1 CLEC14A CNOT8 CSRP3 DENND5B ENOX2 FOXK2 GRB2 HBG2 MGAT2 NDST2 OR1N2 OR5K4 OR9I1 POLR1G PRRT4 PRUNE1 SCAF4 SMCR8 SYK TAS2R16

Column: 41598_2023_38681_MOESM1_ESM.pdf-421-DAB1
Caption: statistically significant increase of Myc in normal compared to tumour tissue (Supplementary file, Fig. **S1**)  Supplementary Information
Genes (21): ASB1 CFHR5 DHRSX EIF1AD GCN1 GULP1 HTR5A IFITM3 KRT4 MAOA MDH1 MYT1 OR4A15 OR5L1 OR9K2 PCBP1 PDZD7 PSG4 PSIP1 SH3BP4 TAS2R9

Column: 41598_2023_38681_MOESM1_ESM.pdf-421-SLC30A5
Caption: statistically significant increase of Myc in normal compared to tumour tissue (Supplementary file, Fig. **S1**)  Supplementary Information
Genes (24): AKR1C3 ATXN3L CA11 DEFB129 DOP1B ETS1 FCHSD2 FER GLDC H4C8 IFNA7 IL4R ISY1 LCLAT1 OR4C3 OR6C68 PANK3 PLD1 PRAMEF13 RGPD5 SAR1A SERPINH1 TMEM89 TRIM68

Column: 41598_2023_38681_MOESM1_ESM.pdf-421-HIST4H4
Caption: statistically significant increase of Myc in normal compared to tumour tissue (Supplementary file, Fig. **S1**)  Supplementary Information
Genes (23): BARHL2 CDK12 CYB561A3 EIPR1 FAM181A HSDL2 IFNK MAGT1 ODF4 OR13C5 OR4K17 OR6N2 PHC3 PIAS4 PIGK PRCC PRMT8 RAD51 SLC60A2 TMEM97 TVP23B WBP1L ZNF436

Column: 41598_2023_38681_MOESM1_ESM.pdf-421-PLSCR4
Caption: statistically significant increase of Myc in normal compared to tumour tissue (Supplementary file, Fig. **S1**)  Supplementary Information
Genes (24): BEND2 CCNO CDK6 CHST11 EEPD1 FOXN2 GGA2 IL25 IREB2 LAMC3 MAMDC2 MIGA1 OPRD1 OPRPN OR51A4 OR7A5 REEP5 SERINC1 SLC29A3 SOCS5 SPINK7 USP26 WDR76 ZNF646

Column: 41598_2023_38681_MOESM1_ESM.pdf-421-NACC2
Caption: statistically significant increase of Myc in normal compared to tumour tissue (Supplementary file, Fig. **S1**)  Supplementary Information
Genes (25): CASK CCER1 COX14 ERAP2 FOXB1 HEXA IGF2BP2 KCNK18 KPRP MMP3 OGFRL1 OR10G4 OR51I2 OR7G1 PIGA PTPN20 SACK1D SEC24B SINHCAF SLC25A33 SLC38A10 SPTBN2 TAF1B USP46 XKR6

Column: 41598_2023_38681_MOESM1_ESM.pdf-421-ELOVL6
Caption: statistically significant increase of Myc in normal compared to tumour tissue (Supplementary file, Fig. **S1**)  Supplementary Information
Genes (23): ACTN4 AJM1 B4GALT4 C3orf70 GABRA4 KALRN KDM5B KIF18B MFGE8 NTNG2 OR10H1 OR51S1 OR8D2 PCDHA4 PHAX PLXNB3 PRRC1 SERPINB10 SET STX1A UNC5B ZNF785 ZNF791

Column: 41598_2023_38681_MOESM1_ESM.pdf-421-DLC1
Caption: statistically significant increase of Myc in normal compared to tumour tissue (Supplementary file, Fig. **S1**)  Supplementary Information
Genes (25): C8orf33 FBXO30 FMR1 GDF1 GNRH2 GOSR1 JAZF1 KLHL3 KPLCE KRTAP4-4 MCC MLPH NTN4 OR11H4 OR52R1 OR8D4 PIAS3 PPP4R3C RPS6KA2 SPAG9 SPATA32 TCF12 THBS4 TMEM37 VAV2

Column: 41598_2023_38681_MOESM1_ESM.pdf-421-CTSO
Caption: statistically significant increase of Myc in normal compared to tumour tissue (Supplementary file, Fig. **S1**)  Supplementary Information
Genes (24): ATL3 CCNE2 CDKL5 CLSTN1 ELMOD1 GOLGA6C KRTAP4-7 LRP10 LTBP1 NRBP1 OR1A2 OR56A4 OR8H1 OSBPL8 PLA2G2C PRMT2IP RPN2 SLC25A51 SVIL UTP3 VPS13D ZNF420 ZNF619 ZNF749
